Paper: PMC11601564 (part 2 of 2)
Gene lists read by software from the paper's tables and supplementary files (Rummagene). Names were converted to human gene symbols, whatever the organism studied; row order is not kept.

Column: jciinsight-9-169927-s047.xlsx-Supplemental_Table_8_All_pts-Differential_Gene_Expression_in_C1D1_effector_CD8_T_cells_vs_C1D-7_effector_CD8_T_cells_in_all_patients
Genes (723): AAK1 ABRACL ACTB ACTG1 ACTR2 ACTR3 ADGRE5 AHNAK ALDOA ANAPC16 ANKRD12 ANP32B ANXA1 APOBEC3G AQP3 ARF1 ARF6 ARHGAP9 ARHGDIA ARHGDIB ARHGEF1 ARID4B ARID5A ARID5B ARPC1B ARPC2 ARPC3 ARPC4 ARPC5L ARRB2 ATM ATP5F1D ATP5F1E ATP5IF1 ATP5MC2 ATP5MC3 ATP5MG ATP5MJ ATP5PO ATP6V0C ATP6V1G1 ATRX B2M BACC1 BAX BCL9L BHLHE40 BIN2 BRD2 BTF3 BTG1 BTG2 BUB3 BZW1 C12orf57 C12orf75 C19orf53 C9orf78 CACYBP CALM1 CALM2 CALM3 CALR CAPZB CCDC12 CCL4 CCL5 CCND3 CCNH CCNI CD2 CD247 CD320 CD37 CD3D CD3E CD48 CD5 CD52 CD63 CD69 CD7 CD74 CD82 CD8A CD8B CD99 CDC42 CDC42EP3 CDC42SE2 CEBPZ CELF2 CENPC CFL1 CHCHD2 CHD1 CIRBP CISD3 CITED2 CKLF CLEC2B CLEC2D CLIC1 CLIC3 CMC1 CNBP CNN2 CNOT1 COL6A2 COMMD6 CORO1A CORO1B CORO7 COTL1 COX4I1 COX5B COX6A1 COX6B1 COX6C COX7A2 COX7B COX7C COXFA4 CREM CRIP1 CSDE1 CSNK1D CSRNP1 CST3 CTSC CTSD CTSW CXCR3 CXCR4 CYBA CYLD CYTIP DAZAP2 DBF4 DBI DDIT4 DDX24 DDX39A DDX3X DDX5 DDX6 DNAJA1 DNAJB1 DNAJB6 DNTTIP2 DOK2 DSTN DUSP1 DUSP4 DYNC1H1 EDF1 EEF1A1 EEF1B2 EEF1D EEF1G EEF2 EEIG1 EFHD2 EIF1 EIF3A EIF3E EIF3F EIF3G EIF3H EIF3K EIF3L EIF4A1 EIF4G2 EIF5 EIF5A ELOB EMC7 EMD EML4 EMP3 ENO1 ERP29 EZR FABP5 FAM177A1 FAU FBXO7 FCGR3A FDX1 FGFBP2 FKBP11 FLNA FLT3LG FOS FTH1 FTL FUS FXYD5 FYB1 GABARAP GABARAPL1 GADD45A GADD45B GAPDH GCHFR GGA2 GIMAP4 GIMAP7 GNB2 GNG2 GNLY GPSM3 GPX4 GSTK1 GSTP1 GTF3A GUK1 GYPC GZMA GZMB GZMH GZMK GZMM H1-10 H1-2 H1-3 H1-4 H2AC19 H2AZ1 H3-3A H3-3B H4C3 HAUS3 HCLS1 HCST HINT1 HLA-A HLA-B HLA-C HLA-DMA HLA-DPA1 HLA-DPB1 HLA-DQA1 HLA-DRA HLA-DRB1 HLA-DRB5 HLA-E HMGB1 HMGB2 HMGN1 HMGN2 HNRNPA0 HNRNPA1 HNRNPA2B1 HNRNPA3 HNRNPC HNRNPDL HNRNPF HNRNPH3 HNRNPU HOPX HSP90AA1 HSP90AB1 HSP90B1 HSPA5 HSPA8 HSPA9 ICAM3 ID2 IDI1 IDS IER2 IFI6 IFITM1 IFITM2 IFNGR1 IFRD1 IKZF1 IL10RA IL16 IL21R IL2RG IL32 IL7R IQGAP1 IRF1 IRF2BP2 ISCA1 ISCU ISG20 ITGA4 ITGB1 ITGB2 ITGB7 ITM2A ITM2B ITM2C JAK1 JMJD1C JMJD6 JUN JUNB KDM6B KLF2 KLF6 KLRB1 KLRD1 KLRK1 KMT2E KRAS KRT10 LAPTM4A LAPTM5 LCK LCP1 LDHA LDHB LEPROTL1 LGALS1 LIMD2 LIME1 LITAF LMNA LRRFIP1 LSM14A LSP1 LTB LY6E MAP1LC3B MAP3K8 MAPK1IP1L MBNL1 MCL1 MGAT4A MIF MOB1A MORF4L1 MRPS24 MSN MT-ATP6 MT-ATP8 MT-CO1 MT-CO2 MT-CO3 MT-CYB MT-ND1 MT-ND2 MT-ND3 MT-ND4 MT-ND4L MT-ND5 MT-ND6 MT1E MT2A MYADM MYH9 MYL12A MYL12B MYL6 MZT2B N4BP3 NACA NAP1L1 NCF1 NCR3 NDFIP1 NDUFA11 NDUFA3 NDUFB9 NDUFC2 NDUFS5 NFKBIA NHERF1 NINJ1 NKG7 NME2 NOP53 NOSIP NPM1 NR3C1 NR4A2 NUCLEOLIN NXPH4 NXT1 OASL OAZ1 OCIAD2 ODC1 OTULINL P2RY8 P4HB PABPC1 PAFAH1B1 PAPOLA PARK7 PAXX PCBP1 PCBP2 PDCD4 PDE4B PDE4D PDIA3 PEBP1 PER1 PFDN5 PFN1 PGK1 PGLS PHF1 PIK3IP1 PIK3R1 PIM1 PIM3 PLAAT4 PLEC PLEKHF1 PLIN2 PLK3 PLP2 PMAIP1 PNPLA2 PNRC1 POLR2L POMP PPDPF PPIA PPIB PPP1R14B PPP1R15A PPP1R16B PPP1R2 PPP2R5C PRDM1 PRDX2 PRDX6 PRELID1 PRF1 PRNP PRR13 PRRC2C PSAP PSMA1 PSMA7 PSMB1 PSMB10 PSMB6 PSMB9 PSMD7 PSME1 PSME2 PTGER4 PTGES3 PTMA PTMS PTPRA PTPRC PTPRCAP RAB2A RAB5IF RABAC1 RAC2 RACK1 RAN RANBP2 RARA RASA3 RASSF5 RBM3 RBM39 RBM8A RCSD1 REEP4 REEP5 REL RELB REST RGCC RGS10 RGS2 RHBDD2 RHOB RHOF RIOK3 RNASEK RNF125 RNF145 RNF166 RNF168 RNMT RPAIN RPL10 RPL10A RPL11 RPL12 RPL13 RPL13A RPL14 RPL15 RPL17 RPL18 RPL18A RPL19 RPL21 RPL22 RPL23 RPL23A RPL24 RPL26 RPL27 RPL27A RPL28 RPL29 RPL3 RPL30 RPL31 RPL32 RPL34 RPL35 RPL35A RPL36 RPL36A RPL36AL RPL37 RPL37A RPL38 RPL39 RPL4 RPL41 RPL5 RPL6 RPL7 RPL7A RPL8 RPL9 RPLP0 RPLP1 RPLP2 RPS10 RPS10-NUDT3 RPS12 RPS13 RPS14 RPS15 RPS15A RPS16 RPS17 RPS18 RPS19 RPS2 RPS20 RPS21 RPS23 RPS24 RPS25 RPS26 RPS27 RPS27A RPS27L RPS28 RPS29 RPS3 RPS3A RPS4X RPS4Y1 RPS5 RPS6 RPS7 RPS8 RPS9 RPSA RSL24D1 RSRP1 RUNX3 S100A10 S100A4 S100A6 S100A8 S100A9 SAMHD1 SAMSN1 SAP18 SARAF SAT1 SBDS SCAF11 SCAND1 SEC61B SEC61G SEC62 SELENOK SELENOW SELL SELPLG SEPTIN6 SEPTIN7 SF1 SF3B2 SH3BGRL3 SHISA5 SKAP1 SKIL SKP1 SLA2 SLBP SLC25A25 SLC25A3 SLC25A39 SLC25A5 SLC25A6 SLC2A3 SLC38A1 SLC7A5 SMDT1 SNRPD2 SNX9 SORL1 SPCS1 SPCS3 SPN SPOCK2 SPON2 SPSB3 SQSTM1 SRGN SRP14 SRRM1 SRRM2 SRRT SRSF11 SRSF2 SRSF3 SRSF5 SRSF7 SSR2 ST3GAL5 STAT1 STAT3 STING1 STK17A STK17B STK4 STMN1 STRAP SUB1 SUMO2 SUN2 SYNE1 SYNE2 SYTL3 TADA3 TAGAP TAGLN2 TAX1BP1 TCF25 TECR TENT5C TGFB1 TLE5 TMA7 TMC6 TMC8 TMEM50A TMEM59 TMSB10 TMSB4X TMX4 TNFAIP3 TNFRSF14 TNFRSF25 TOB1 TOM1 TOMM20 TOMM6 TOMM7 TPI1 TPM3 TPM4 TPST2 TPT1 TRA2B TRABD TRIR TRMT112 TSC22D3 TSPO TSPYL2 TUBA1A TUBA1B TUBA4A TUBB TXNIP TYROBP UBA52 UBB UBC UBE2B UBE2D2 UBE2D3 UCP2 UPP1 UQCR10 UQCRB UQCRFS1 VIM VPS37B WDR1 WDR83OS XBP1 XRCC6 YBX1 YPEL5 YTHDC1 YWHAQ YWHAZ ZAP70 ZBP1 ZC3HAV1 ZDHHC7 ZFP36 ZFP36L1 ZFP36L2 ZNF331 ZNF683
